Gene lists read by software from the paper's tables and supplementary files (Rummagene). Names were converted to human gene symbols, whatever the organism studied; row order is not kept.

Genes (947): IL13RA2, TOP2A, MAP2, MAPRE1, GRIN2B, BIRC3, FIS1, C3, COL18A1, MTOR, CEBPD, ACOT8, PSMB9, SIRT7, CACNA2D1, RPL10, RRM2, TPD52, AFG2A, PLA2G2A, TRPC3, MAPK9, SRC, CTSE, BTNL8, MSMO1, HNRNPAB, F3, CASP5, RBBP9, MAP4, AXIN1, BSCL2, PPIB, GTF2I, FOSB, MLKL, NUDT15, SNRPA1, SOX2, KIT, LRP5, HSPA5, PRRG4, SYK, SNAPC1, UMPS, RAG2, COL11A2, TERT, IDH2, NDUFA1, CDK5, NUDT12, KRT13, HRAS, CASP9, TFPI2, S100P, MLEC, NDUFV1, CYP19A1, FTH1, EGFL6, PTGES3, PHGDH, CDC5L, VEGFC, SLC25A4, CYP2D6, ABCA5, BIRC5, RPL22L1, IL10, BGN, SMAD2, PTGER4, TFF1, GPC3, YWHAQ, SMAD4, CLDN3, CYP27B1, NES, SLC6A20, MAPK3, CCNF, PTPN13, BTG2, ABCB11, LDHA, PDK1, BMP2, STIP1, KRT19, ARHGAP24, MMP1, CTNNB1, FRAS1, RAMP1, NEFH, ZEB2, ABCA7, FABP7, AMACR, PTEN, TNP2, MARVELD1, SNED1, NGF, NDUFA3, UGT2B10, SCG5, GRIA1, PRKCD, ANXA4, ZNF552, CDK7, FAM3C, TNFRSF10B, TNFRSF1A, DPYD, LBP, CDCA7, MRC1, ACADL, ADSS2, SLC4A7, EFNA1, SIRT2, CDC27, ACSS2, UBE2C, ACTA2, CASP10, IL17RB, LIFR, SKIC8, SKP2, PSMB1, ERCC5, MMP2, TDG, CDC20, CHI3L1, FASN, NCOA3, SUB1, TACC3, SGK1, UNG, CDKN2C, MFAP5, MAD2L1, TACR1, AIFM1, TUBA1B, ATF3, ITGB1BP1, PCCA, ACKR3, CYP3A5, KCNMA1, GCHFR, IL6, CD163, TUBA1C, DIABLO, DVL2, BCL2L11, CAMK2B, LAMP2, CTBP1, ADAMTS13, CYCS, NANOG, ADCY6, PPP1R12A, TUBA1A, LILRB4, TIMM13, CDH11, SIGMAR1, NPY, TCF3, HSH2D, TMEM243, MICB, E2F3, SPARC, RNF19A, F2, TYMS, CD40LG, MPP3, TACR2, MED4, TRAF5, CTNND2, RB1, DFFA, CAPRIN1, SREBF1, COL4A2, TUBB1, ABCG2, BCL6B, SUCLA2, MMP16, COL7A1, WNT4, TFAP2C, TRAF2, CD83, CHFR, EMP3, PKD2, PTK6, IRF7, HACL1, IKBKB, CXCL5, RHOT2, XIAP, ILK, QSOX1, MED1, OXT, DCN, GSTT1, ANGPT1, AKR1B1, FGFRL1, SLC31A1, PCCB, SLC12A5, IER3, SLPI, CALCA, MT1E, KCNJ16, PRKCE, DSCAM, AOX1, MED13L, ABL1, CHCHD3, FBXW7, TLR6, TRIM5, CIDEB, AVEN, CCR2, ATP2A2, CTCF, POU5F1, TIMM22, BCL2, TLR5, TMEM135, IRF8, NFKBIA, RTKN, MAPK13, IRF3, SLCO1B1, CDK8, KRT18, CYP7A1, TUBB3, CD36, CEACAM1, SP140, CTSS, TRAF1, CYP2E1, F13A1, SGCB, MMP10, TSNAX, UROD, PI3, GPNMB, PLCE1, NUDT4, CREG1, SLC67A1, MPHOSPH6, AKR1C2, ITGB1, FBXO5, FGB, STC1, CCAR1, COX15, SELP, PADI2, TGFB1, INSIG1, FGF7, ADAMTSL4, ATP6V1A, CDK20, BRCA2, MOK, VCL, BBC3, DHCR24, BBS4, G6PC1, SLC22A7, SHOX2, MYC, ITGB6, FN1, ITIH2, PDPK1, ISG15, CYP4A22, CYP3A4, MMP9, NR1H4, EPHA5, TUBB, MDM2, TAC1, CHEK1, ESR1, HNRNPA2B1, ERCC2, RUNX1, GNA13, FKBP1A, DMTF1, MYO5A, POMZP3, FGF2, PCOLCE, BMI1, SPOCK1, MYOG, PTK2, BAG1, SLC29A1, CASP7, EMP1, ATM, E2F1, FNTB, RPLP1, CDC25C, IFNA1, ZEB1, DDX23, MAPK1, CDK2, RPS6KB1, YWHAZ, GTSE1, CAT, QRICH1, PDCD4, POSTN, CLEC11A, OSR2, ERBB3, NPM1, ASPM, FKBP3, CCNH, EFEMP1, CCN2, HNRNPK, XBP1, IFI6, LCP2, SOD2, SNRNP25, SLC1A1, PERP, CDK16, CD24, GCKR, ATOH1, SERPINF1, RANBP10, C1QC, H2AX, CASP8, PKLR, PKP2, CREB1, ABCB6, WIF1, ARR3, GFAP, PKM, CXCL14, POR, CYP2C9, TFAP2A, CCNB1, SH3BP2, MYB, CYP2C8, TUBB4A, TMEM168, RS1, BICD1, ABCC4, TLE3, TUBA3C, TNFSF10, MYOD1, EDNRB, TP53, CCNG2, AXL, CCND2, ROCK1, CYP1A1, CAMK2A, MAP3K7, ANGPTL4, PLIN2, P2RX4, MCL1, MAP3K2, SLC4A10, ADAMTS20, IGFBP6, CLEC10A, ERCC1, ALG8, NEFM, BIRC2, ADAMTS4, TMEM59, DDIT3, ADAMTS7, NDUFA13, OGN, IL12B, ATR, CCNC, HSPA1L, PIK3C2A, PRC1, CNTF, MYF6, CDA, ADAMTS9, NME4, SLC1A3, TLR7, CYP1A2, IFI30, KLK3, SCRIB, SRXN1, CASP12, ECH1, MAPK8, SPAG5, PTGS2, COL15A1, XPO1, AKT1, SCUBE2, BIN3, JUN, TIMP1, RAPGEF5, ATF4, BRCA1, LGALS4, BUB3, E2F4, NAV3, WNT3, MRPS18B, MMP3, EEF2, AURKA, PLPP1, TNFRSF10A, MAP3K14, FABP3, PPP1R9A, NCOA1, DEDD, ABCC1, ITGA1, CFLAR, RUVBL2, ADAMTS5, CDKN1A, S100A4, USP7, HMCN1, TNC, FCGR2B, CENPF, CFD, TAP1, OGG1, AKT2, SH2D2A, MYF5, UCHL1, CP, VIT, CCND1, NCAPG, NUS1, UBE2L6, NKAIN1, RARB, TRIM68, ITGB5, CXCR6, EHF, GSN, CSF3, C1S, TNFRSF9, NRP1, PCNA, ECM1, MAPK14, TIMP4, SLCO1B3, DUSP3, MAP2K3, FADD, TRAF4, ABCC3, SOX10, IL18, ANXA1, FASLG, PRDM4, CLPX, HSPB3, CASP4, FHL1, HOOK1, CD47, TNFAIP3, LINGO3, TRIOBP, TUBA3E, CDKN2A, ITGAM, PDGFRA, CCNB2, CTSL, PROM1, COCH, BMP4, KRT23, OPRM1, ITGAL, NFKB1, RBP1, CYP1B1, ENPP2, ATP7A, MET, PECAM1, DAPK1, MEN1, NDUFB7, CPT1A, MAPKAPK5, SLC28A2, OAT, STRA6, PLA2G2D, MAD1L1, WSB2, GJB6, SERPINB2, HMGB1, NOD1, WRAP73, TUBB8, VCAN, CA12, IL2RA, APAF1, FGFBP1, ALDH9A1, SEC24B, FURIN, PPP1CB, MAPT, CDK1, MGMT, APOD, HDAC9, MFN2, VAMP8, FANCL, IL20, ICAM1, COL17A1, CNR2, PSMA4, LIF, COL3A1, AGT, FSHR, BTG3, SDC2, PSAP, CXCR4, TNFSF13B, NME1, GUSB, RPL23A, TJP3, NOS3, PMP22, WNT3A, THNSL2, RFC5, CLU, MPZL2, CDH2, PLCL1, PTPN7, ANXA8, C4A, TUBB6, G0S2, NFE2L2, ABCC10, CXCL10, NDUFS4, OLFML3, FSCN1, NAT1, DSP, AVPR1A, METRN, PLK4, COX17, KDM4B, CPT2, TUBA4A, BCL2L1, UGT1A1, AKT3, STAT3, MUC16, ELMO3, IL1R1, NUSAP1, RHOA, MRPL57, CAV1, RRM2B, OSBPL10, APOBEC3C, RAD23A, IFNG, CCN1, SLC12A2, FDPS, GALNT7, THY1, MELK, SLC2A1, NOTCH1, GSTP1, RHOH, SIRT6, TLR8, UGT2B7, TNFSF13, CFB, EIF2S1, MAPRE3, GMNN, ESR2, MAP3K1, LIG1, CPT1B, GRN, HNRNPH1, OSMR, LRP6, CDC16, CD68, PSMB6, CAV3, NEUROD4, ITGA2, NR1I2, ATF5, GTF2A2, PON1, CA7, AMFR, ABCB1, DHCR7, WDR35, DCTD, CCNE2, COL20A1, TRAF3, CDK4, KIF3A, PAPLN, APLP2, JAK2, DNASE1L3, FOS, TLR2, HIF1A, TGFBI, SNX10, MPO, ATAT1, KITLG, NDUFS8, UCHL5, GSK3B, APBB1IP, COL1A1, LITAF, CA2, CDK5R1, HMMR, ARF3, RSRP1, SMC3, RRM1, GJB2, FGF5, TIA1, LASP1NB, USP5, FBN1, TLR1, ELK1, IL12A, RIPK3, POLK, SPINT2, NUPR1, BUB1B, CDKN1B, MAP3K12, SLC1A2, NRG1, ZFP36L2, VEGFA, KCNK3, CHEK2, TSC22D3, FGD4, COL6A1, MADD, PAWR, PPT1, ABCB4, BCL6, NAMPT, CD74, VCAM1, PARP1, TRADD, CTSK, TPT1, C1QA, HES1, E2F5, COPE, LDLR, CYBB, MAP2K7, RFX5, NMRK2, RET, CDC34, TNFRSF21, ANP32A, PGP, RAC1, NEFL, GAMT, COL1A2, RAF1, EPCAM, MT2A, TUBB2A, NFE2, TMEM134, CENPS, EFCAB7, CCNG1, EIF5A, RELA, ERBB2, GSTM5, EPO, TNF, TNFRSF8, TOP1, CYP3A7, MATK, PICALM, ADD3, ZRANB2, BATF3, ANG, XRCC5, KRT7, MAP3K5, ITM2B, PIK3CA, CXCL8, CCNE1, MRPL40, SRGN, PLPP2, TRIM2, PRKDC, LTBP2, IP6K1, SLC9A1, SULT2A1, SRPRA, SMOC1, HSD17B4, ALDH1A1, TLR3, ABCC2, IGFBP4, UGT1A4, MRPS15, BECN1, TUBB4B, HMBS, PTTG1, RAB34, SIRT1, EIF2AK3, FAS, LAMA2, GDF9, EPHX2, PRDX2, EIF4A1, NRAS, TK1, CDC14B, FABP1, NFKB2, PRDM1, COL4A1, FDFT1, SPAG16, SMAD3, EGFR, GSTM1, COL6A3, EIF4EBP1, BAD, EGF, IRF5, GSDMD, SRI, FXYD3, CD46, CDC73, BDNF, SLC22A3, LOX, TMEM176A, HMGCS2, AVP, DBF4, MAP2K1, TUBB2B, ERBB4, SERPINE1, LUM, AR, CASP1, HMGN3, ABCC5, COL6A2, THBD, COL5A2, MAP1LC3B, GFPT1, RFXANK, BID, CD14, GPR35, SPOCK2, CXCL1, FAM234B, AREG, IL1RN, CDC25A, GADD45A, C1QB, PIK3CG, CTTN, MATN2, MMP17, STMN1, CASP3, BAX, CD274, FLT1, TUBA3D, BMP7, TNFRSF25, NAT2, BAK1, PLK1, KEAP1, CASP14, VIM, CCL2, BIN1, TYMP, ERN1, DST, HDAC4, FTL, IL1B, MAP2K4, NGFR, NDUFB2, UGT1A6, GPI, GFRA1, VEGFD, KRAS, RIPK2, ARHGDIA
Column: mmc1.docx-0-Drugs

Paper: PMC10979210
